Paper: PMC11607912
Source: Rummagene, which extracts columns of genes from supplementary tables. Genes are given as human symbols even where the study used another organism, and not in the table's order.

Column: 13195_2024_1623_MOESM1_ESM.docx-0-Abbreviation; 13195_2024_1623_MOESM1_ESM.docx-4-Gene_Name
Genes (60): AADAT, AANAT, ACAT1, ACAT2, ACMSD, AFMID, ALDH1A1, ALDH1A2, ALDH1B1, ALDH2, ALDH3A2, ALDH7A1, ALDH8A1, ALDH9A1, AOC1, AOX1, ASMT, CAT, CYP19A1, CYP1A1, CYP1A2, CYP1B1, CYP2A13, CYP2C18, CYP2E1, CYP2F1, CYP2J2, CYP3A4, CYP4F12, CYP7B1, DDC, DHCR24, DHTKD1, DLD, DLST, ECHS1, EHHADH, GCDH, GOT2, HAAO, HADH, HADHA, IDO1, IDO2, IL4I1, INMT, KMO, KYAT1, KYAT3, KYNU, MAOA, MAOB, OGDH, SLC36A4, SLC3A2, SLC7A5, TDO2, TPH1, TPH2, WARS1

Column: 13195_2024_1623_MOESM1_ESM.docx-1-Abbreviation
Genes (56): ACMSD, AOX1, BST1, CD38, CYP8B1, ENPP1, ENPP3, IDO1, NADK, NADK2, NADSYN1, NAMPT, NAPRT, NAXD, NAXE, NMNAT1, NMNAT2, NMNAT3, NMRK1, NMRK2, NNMT, NNT, NRK, NT5C, NT5C1A, NT5C1B, NT5C2, NT5C3A, NT5E, NT5M, NUDT12, PARP10, PARP14, PARP16, PARP2, PARP4, PARP6, PARP8, PARP9, PNP, PTGIS, PTGS2, QPRT, RNLS, SIRT1, SIRT2, SIRT3, SIRT4, SIRT5, SIRT6, SIRT7, SLC22A13, SLC5A8, TDO2, TNKS, TNKS2

Column: 13195_2024_1623_MOESM1_ESM.docx-5-Gene_Name
Genes (57): ACMSD, AOX1, BST1, CD38, CYP8B1, ENPP1, ENPP3, IDO1, NADK, NADK2, NADSYN1, NAMPT, NAPRT, NAXD, NAXE, NMNAT1, NMNAT2, NMNAT3, NMRK1, NMRK2, NNMT, NNT, NRK, NT5C, NT5C1A, NT5C1B, NT5C2, NT5C3A, NT5E, NT5M, NUDT12, PARP1, PARP10, PARP14, PARP16, PARP2, PARP4, PARP6, PARP8, PARP9, PNP, PTGIS, PTGS2, QPRT, RNLS, SIRT1, SIRT2, SIRT3, SIRT4, SIRT5, SIRT6, SIRT7, SLC22A13, SLC5A8, TDO2, TNKS, TNKS2

Column: 13195_2024_1623_MOESM1_ESM.docx-6-Unnamed_0
Genes (23): GOT2, HAAO, IDO2, KYAT3, NADK, NADSYN1, NAPRT, NMNAT2, NT5C, NT5C2, NT5C3A, NT5M, PARP1, PARP10, PARP14, PARP4, PARP9, PNP, QPRT, SIRT1, SIRT5, SLC5A8, TDO2

Column: 13195_2024_1623_MOESM1_ESM.docx-7-Gene_Name
Genes (15): AANAT, ACAT1, ACAT2, ALDH1A2, ALDH1B1, ALDH8A1, CYP19A1, CYP1A2, CYP2A13, DDC, GOT2, MAOA, MAOB, SLC3A2, TPH2

Column: 13195_2024_1623_MOESM1_ESM.docx-8-Gene_Name
Genes (15): ACAT2, ALDH1A2, CYP19A1, CYP1B1, CYP2E1, DDC, GOT2, HADH, IDO2, IL4I1, INMT, MAOB, SLC3A2, SLC7A5, WARS1

Column: 13195_2024_1623_MOESM1_ESM.docx-9-Gene_Name
Genes (19): AADAT, AANAT, ALDH1A1, ALDH1A2, ALDH1B1, ALDH7A1, ALDH8A1, AOC1, AOX1, CYP1B1, CYP2E1, DDC, GCDH, IDO2, MAOA, MAOB, SLC7A5, TPH1, WARS1

Column: 13195_2024_1623_MOESM1_ESM.docx-10-Gene_Name
Genes (13): NADK, NAXD, NT5C, NT5C2, PARP14, PARP16, PARP9, PTGIS, RNLS, SIRT1, SIRT4, SIRT5, SLC5A8

Column: 13195_2024_1623_MOESM1_ESM.docx-11-Gene_Name
Genes (13): NADK, NAXD, NNMT, NNT, PARP1, PARP14, PARP4, PTGIS, PTGS2, RNLS, SIRT4, SLC22A13, TNKS

Column: 13195_2024_1623_MOESM1_ESM.docx-12-Gene_Name
Genes (24): AOX1, BST1, CYP8B1, NADK, NADSYN1, NAXD, NMNAT2, NMRK2, NNMT, NNT, NRK, NT5C1B, NT5C2, NT5C3A, NT5E, PARP14, PARP16, PARP4, PARP9, PTGIS, PTGS2, RNLS, SIRT6, TNKS
